Paper: PMC11189460
Gene lists read by software from the paper's tables and supplementary files (Rummagene). Names were converted to human gene symbols, whatever the organism studied; row order is not kept.

Column: 41467_2024_Article_48961.nxml-Table_2-Unnamed_0
Genes (23): HSPA5, SELE, HSPA1L, C3, VCAM1, A2M, ITIH2, SERPINA3, SPP2, PPP3CB, SERPING1, CST3, ADIPOQ, PTGDS, PGK1, PRG4, SERPINF2, FABP5, HPX, DKK3, MASP2, GRN, TUBA4A

Column: 41467_2024_48961_MOESM1_ESM.pdf-2-CCL13
Genes (15): CD22, CRP, CS, CPS1, COL4A2, COL6A3, CD200R1, CCL17, CSF1R, CTHRC1, CST3, CHI3L1, CCL22, CCL24, CCL26

Column: 41467_2024_48961_MOESM1_ESM.pdf-4-Unnamed_0
Genes (20): EPO, IL1B, FGF2, HBE1, HSPD1, HSPA8, ENDOU, HELLS, EFNA5, HSP90AB1, GRN, FGF21, IL1A, HSPA1L, IFNG, ICAM1, FGA, FABP5, HPX, HSPA5

Column: 41467_2024_48961_MOESM1_ESM.pdf-5-NEFM
Genes (7): OLR1, NFKBIZ, NLRP3, PGAM1, PGK1, NFATC2, NEFH

Column: 41467_2024_48961_MOESM1_ESM.pdf-8-Protein
Genes (6): HSPA8, APOE, BCHE, SERPINA1, PRG4, MASP2

Column: 41467_2024_48961_MOESM4_ESM.xlsx-Figure_02-Volcano_plot
Genes (854): PYGM, CFHR2, CALR, CAP1, KRT79, SERPINA10, RBP4, CFB, MDN1, KRT5, TYRP1, LGALS3BP, CYCS, F9, WWC1, SLFN5, VASN, APOA5, RNASE12, ZNF670, ZNG1A, VWF, EXD3, LRRC41, PRICKLE4, ACTG1, HSPB1, SFTPA1, LYAR, CLEC11A, KRT1, MAP7, CFD, FETUB, APMAP, DYNC1H1, MYO18B, FN1, SERPINF2, MARCKS, PIK3CG, GSDMA, ASAP2, HERC1, PPP1R1C, SAA4, UPF2, ALDOA, SIKE1, CPLX4, FAM9B, SLC6A2, IRAK1BP1, TENM2, CCDC125, GOLM1, PRG2, P4HB, ADIPOQ, CUTC, HMGN5, ACTR1B, CYP2J2, RYR2, RYR3, GC, NRP1, ACBD3, SUN3, MADD, ANAPC5, DNAH5, CTSF, PTPRJ, P2RX2, CACNA2D1, KCNS2, APOH, CDH18, TRIP11, RAD18, CTSD, RAP1A, HSP90AA1, GLOD5, ALPK3, IGF1, ROBO4, VWA8, CUL4B, CA2, HERPUD1, FAM171B, PBK, SBSN, MAMSTR, ERP44, ACTN1, TMEM135, KRT24, MAGI2, PLTP, DDX55, SDHB, ZYX, RNASEH2A, MAPK13, CD5L, CASKIN2, TMEM59L, TDRD9, MASP1, KNG1, TANC2, HSP90B1, PLXNA1, NIPAL4, APOC3, HERC3, MFN2, STARD9, CFHR5, KCNIP2, VTN, CD247, VPS50, CIMIP4, DMD, HSP90AB1, DOCK10, C8B, PKM, TPM2, HBB, KNTC1, C4BPB, SERPINA4, SZT2, KRT25, TPM3, PKD1L3, GARIN2, C8A, CDH1, SPANXN4, GNL3L, KRT76, PTGS2, SELENOP, AZGP1, PRKDC, LTF, CORO2A, F11, PLG, SNX19, SPDYE5, SERPING1, LMAN1, DNHD1, AHSG, MYO5A, VGLL1, SEMA6D, PLEC, AFM, FGA, CETN3, PRDX2, PLEK, KIT, ANPEP, TDRKH, TTBK1, FAM47B, LRG1, C1S, ODAD1, PPIA, KRT7, F12, SERPINA5, ATAD1, NBPF1, SPP2, NUMA1, SORBS3, ACTA2, TF, PIBF1, FABP3, CALCOCO2, CFAP126, FCN2, DPYSL2, TPO, STK3, KRT16, TFAM, HGFAC, GOSR1, FHAD1, LY6K, FOLR3, RRBP1, CFAP58, LDHB, USP8, APOC1, IGLL5, LILRA6, KIF27, H6PD, DCD, VCL, F10, CSF1R, TENM3, MBLAC1, WASHC4, KRT3, EFCAB3, ICAM5, ACTBL2, SMNDC1, JCHAIN, CFAP57, GALK1, MYCL, KIR2DS3, UTP20, ICOSLG, C8G, MRPS35, SIGLEC5, PDE9A, LBP, FERMT3, APOD, FCGR3B, PXYLP1, COL6A3, CORO1A, RFFL, HLA-B, THBS1, NLRP8, C4B, TUBB1, RAP2B, NES, CHFR, RCN3, KRT6C, GK3, MB, MIA2, MYH2, A1BG, FSD1, CKM, TMSB4X, C4BPA, MYH1, SHBG, IGFBP3, PRG4, C1orf162, LUM, CD96, NYX, ANKRD12, MSANTD4, TPI1, KRT15, ELOC, F5, RAD51, PMFBP1, HERC4, SLC11A2, ZNF469, COMP, PVR, PPP2R2B, GFPT2, NLRP3, TEX9, COLEC10, DPP4, PREP, C4A, CD14, CLEC3B, S100A9, CC2D2A, MIB1, GTF2E1, FBLN5, C1orf56, MAP7D3, EFEMP1, CRLF3, NCBP2L, SERPINA9, MORC2, TRIM58, MGP, F7, SCN9A, KRT8, LPA, CD163, ALDOB, ZRANB1, VCAM1, ORM1, INPP5F, LCAT, KRT72, XIRP2, ERICH2, TRAF3IP3, BOLA3, CLSTN1, ARL6IP4, H2AC4, SAXO2, MAP7D1, DCAF12L1, CEP44, NTAQ1, DCLK3, HRG, DNAJB8, COPS6, ERAP1, INPP5B, HPR, HABP2, MYH9, VPS37A, CNDP1, HSPH1, NCF4, HS3ST5, STYX, CLIC1, CFHR4, IMMT, PCSK9, FCN3, CCDC30, KLHL21, CPN1, DKK3, CFP, SELL, SERPINA7, FCGR3A, CAT, KRT14, USP9X, THEM4, YWHAH, CA3, PABPC1L2A, PCK1, C1QB, IGFBP4, KRT74, DVL2, APOF, HBD, C1QA, GML, SUZ12, SCGB2A1, TGFBI, HLA-C, VPS26A, DBH, ORM2, PARP1, SF3B1, TBC1D4, SERPINF1, KIF20B, CLUH, CTBS, YWHAZ, PKD1, PROCR, PPFIA3, CLU, PRPF40B, C7, FAM47C, FBLN1, CALML3, SDC1, CFAP263, CCDC88A, ANXA1, CA1, TCP11L1, IGFALS, PGBD2, FABP4, TRPM4, PGLYRP2, H4C1, MYH14, FGL1, RAB3D, MYH4, HSPA12B, APOC4, ATP6V1E1, PROC, RAP1B, A2M, ACTL10, KRT4, GP1BA, FCHO2, PKHD1L1, PCOLCE2, SERPINA11, KRT28, SLC4A1, GPLD1, C9, RGS19, CP, SERPINA1, TAGLN2, AFDN, PARG, GOLGA8M, ABCA13, HSPA5, APOE, DNAJA1, TRRAP, LCP1, TRAF7, ASB18, NBPF6, FGD6, PLXNA2, HBE1, LRP2, VASP, METTL14, ARID4A, IGFBP7, TRIM21, RCOR1, MCAM, FUCA1, CIDEC, B4GAT1, C2, PRR11, LSAMP, FAM114A1, GPX3, RAD50, KIF7, PF4V1, CDH13, CEP295, RNASE1, AGBL2, LRRIQ1, CPN2, EFCAB6, TUBA1B, CMTM4, ZMYM5, ACTC1, NAPA, COLEC11, LYRM7, ASTL, LSM12, KCTD12, ANKRD11, SERPIND1, RGL1, ABHD12B, TCP1, MELTF, BBS4, FANCA, AGT, DNAH7, SLCO2B1, KRT10, CRP, ASTN1, TPM4, PEBP4, DRC11, PPBP, F2, AARD, B4GALT1, SREK1, CCDC7, MYL3, ABHD2, ARL8A, TCF7, BTD, DEK, PDYN, PROS1, ALKAL1, MYH7B, PHF24, GNL2, ADO, C1R, SERPINH1, HARS1, GAN, PAF1, RBMX, RNF152, FGG, ZNF512B, CD109, POTEE, TG, PPFIBP1, TIMP1, S100A8, IFIT1, B4GALNT3, GCSAM, KCNJ12, PCOLCE, KRT19, PRIM2, CDH5, GSTP1, PEX12, MYBL2, SMG1, FAM3D, SAA2, FBXO47, METTL18, APOC2, HSPA14, HSPA8, MYO9A, IL1RAP, PCYOX1, CST3, SART3, NCAM1, APOA1, CELSR2, IFNA10, SOD3, TUBA1C, ALB, TRIM36, ABCA12, MSN, F13B, ITIH3, KRR1, SELENBP1, ARHGEF11, MYO1G, MST1, AMBP, MMP2, KRT18, SERPINC1, MED14, GLYATL1, COL7A1, ENO1, ENPP2, POTEJ, C1QC, C1RL, PON3, LYVE1, THBS4, CAMP, DEFA1, ANKMY1, AP1S1, TCEAL4, PTGDS, CPAP, NIPSNAP3B, IARS2, APOB, CFL1, MYO15A, ANXA3, TEX15, SFN, PDHB, BCHE, SIRAL1, TUBA3C, SLC3A2, TNXB, PYGL, FLNA, IGFBP2, ANGPTL1, CFI, ACTG2, BAIAP2L2, PROZ, EIF4EBP2, HFE, MICU1, ASAP1, ITIH2, PBRM1, TUBB3, POU2AF2, THBS2, PLXNA3, ITIH1, APOL1, MAN1A1, BLVRB, CETP, AP3B2, FCER2, TTK, GAPDH, PLXNA4, GFAP, NKX2-2, USP9Y, CLTC, IPMK, GINS4, PEPD, HEG1, PECAM1, SAP30BP, AKR7A3, KRT13, SPTB, MTPN, MDM2, TERF2IP, DNAH2, PROB1, ZC3H6, CHI3L1, INHBC, LYZ, SETD1A, PSTPIP2, HPX, AOC3, PHF6, ULK4, PIK3CA, ARRB1, PGK1, ARFIP1, AVPR2, C5, SERPINA6, RIPK1, DSG2, GLIPR2, SLC32A1, TRB, C3, PFN1, KATNAL1, QSOX1, SPEG, KRT17, PHKG1, TLN1, CRTAC1, CHGA, SAA1, CHIT1, OLIG2, OAF, LACRT, LMX1A, APCS, TPR, VNN1, IDO1, MYH11, PZP, KLKB1, HP, DYNC2H1, FAM220A, WDR20, HEATR5B, DNA2, CCDC180, HBG1, BLTP3B, KIF21B, DNASE1L3, TNRC6A, GSR, STRA8, DNAJC18, GARIN5A, OLFM1, LILRA3, ETFBKMT, PDHX, C1QTNF3, PRKCSH, MTUS1, CROCC, PIERCE1, TTR, APOM, MBL2, CFHR3, ARHGDIB, C1GALT1C1, ACTA1, ABCF1, AGPAT1, PARK7, UBXN1, GNPTG, PON1, ASGR2, SURF2, CASP14, ANKRD30A, OTULIN, MIS18BP1, CDADC1, HYOU1, MASP2, ATRN, HSPA6, ICAM1, APOA4, DMXL2, ZNF263, TDRD15, DYTN, PLXDC2, LAMA3, CYS1, TAF1C, CD44, ARHGDIA, CENPF, ARPC2, CAPZB, ROBO1, ITIH4, MAGI1, EIF1AX, MEIS1, DDAH1, POLR2A, NKTR, HSPA1L, ERN1, SPATA22, GCC2, DDX31, HBA1, DNAH9, ZNF142, DDX5, MDM4, FARP2, PKLR, PI16, IGF2, PRDX6, KCTD9, ZSCAN12, F13A1, DOT1L, SERPINA3, APOA2, NME1, KRT2, RBM25, OPTN, COPS4, YWHAG, PEX13, NR1H3, CFH, ECM1, ARHGEF17, ATAT1, KRT77, PIGR, TUBA4A, ZDHHC14, PSD3, SEPTIN6, PI4KA, CASP3, SUPT4H1, NF1, BCDIN3D, BLMH, CMBL, RAB40A, ADI1, PLA2G7, C6, PLS3, IQSEC1, SUDS3, SPATA7, CAPN8, MMRN2, SPARCL1, HERC2, AKAP9, DOHH, NPTX2, GSN, FGB, EXOSC9, CPB2, BST1, KRT9, GDI1, ARB2A, SLC6A4, CTSZ, SERPINA2, GGH, FKBP1A, KIF24

Column: 41467_2024_48961_MOESM4_ESM.xlsx-Figure_03-Mann-Whitney_s_U-test_of_control_samples_vs_de_novo_PD_iRBD_and_OND
Genes (23): ADIPOQ, PLD3, SERPINA3, TUBA4A, SPP2, VCAM1, MASP2, PTGDS, PGK1, FGA, HSPA5, HSPA1L, FABP5, HPX, GRN, SERPINF2, SELE, CST3, DKK3, PPP3CB, A2M, C3, SERPING1

Column: 41467_2024_48961_MOESM4_ESM.xlsx-Figure_08-Spearman_correlation_rho-values_between_targeted_proteomics_and_clinical_variables; 41467_2024_48961_MOESM4_ESM.xlsx-SupplementaryFigure_02-Unnamed_4
Genes (32): PKM, CST3, FABP5, SELE, VCAM1, HSPA5, PRG4, SERPING1, MASP2, HSPA1L, ITIH2, A2M, C3, PGK1, PTGDS, ADIPOQ, SERPINF2, TUBA4A, BCHE, ICAM1, LMO7, HPX, PLD3, SPP2, DKK3, PPP3CB, SERPINA3, GRN, APOE, SOD3, SAA1, FGA

Column: 41467_2024_48961_MOESM4_ESM.xlsx-SupplementaryFigure_01-Unnamed_2
Genes (17): SELE, MASP2, HPX, PGK1, SERPINA3, C3, HSPA5, A2M, TUBA4A, SERPINF2, PPP3CB, PLD3, FGA, DKK3, SERPING1, HSPA1L, VCAM1

Column: 41467_2024_48961_MOESM4_ESM.xlsx-SupplementaryFigure_04-Unnamed_3
Genes (30): SAA1, ITIH2, DKK3, VCAM1, MASP2, PLD3, PGK1, APOE, BCHE, GRN, CST3, HSPA1L, PTGDS, SERPINA3, A2M, SELE, SOD3, C3, HPX, FABP5, FGA, PKM, SPP2, SERPING1, TUBA4A, ADIPOQ, HSPA5, PRG4, ICAM1, SERPINF2
